Paper: PMC3220869
Gene lists read by software from the paper's tables and supplementary files (Rummagene). Names were converted to human gene symbols, whatever the organism studied; row order is not kept.

Column: 2624.nxml--Gene_region
Caption: identified until the recent emergence of genomic-wide association (GWA) data and large-scale replication studies (**Table 2**)  Type 2 diabetes susceptibility loci established through candidate-gene, genome-wide linkage, and GWA studiesTCF7L2PPARγKCNJ11WFS1HNF1BJAZF1CDC123-CAMK1DTSPAN8-LGR5THADAADAMS9NOTCH2ADCY5CDKN2A/BCDKAL1SLC30A8IGF2BP2HHEX/IDEFTOMTNR1BKCNQ1IRS1GCKGCKRC6PC2TNFaHNF1AHNF4A
Genes (19): KCNJ11, IRS1, SLC30A8, GCK, KCNQ1, NOTCH2, WFS1, IGF2BP2, THADA, HNF4A, ADCY5, HNF1A, TCF7L2, MTNR1B, JAZF1, GCKR, CDKAL1, HNF1B, FTO
